Source: Rummagene, which extracts columns of genes from supplementary tables. Genes are given as human symbols even where the study used another organism, and not in the table's order.

Genes (413): MTMR7, NEUROD2, THUMPD1, BCL11B, RAE1, ELAVL3, NECAB1, GLB1L2, SEZ6L, PPP3CB, ZFP91, TINCR, SYNJ1, TIPE1, FBXO33, NIPAL2, RGS6, PRSS55, RAP2A, CDH7, DUSP8, ZDHHC22, MNT, UBE2S, PJA1, DEAF1, EDN3, RIC8B, WNT10B, PLEKHA5, LAPTM4B, PFKP, IRGQ, AMN1, TNPO2, CSNK2A2, SLC24A2, CENPV, EIF2S3, PPP1R3E, TRAPPC14, TRIB3, GJD2, KRTAP5-8, TPM1, EFTUD2, TYW2, MAP1A, PDE4C, EBP, SYNGR3, MEIS3, PHOSPHO1, KNDC1, PBX4, FMNL1, FOXRED1, PNPLA5, ELK1, P2RX6, ELAVL1, PNCK, WDR37, STAU2, TLE4, USP7, SPTBN2, MCPH1, FAM163B, NAPG, GNAO1, BTRC, U2AF1, PPP1R9B, PANX2, CLCN5, SLC37A4, IQSEC3, TTC9B, TMEM132D, KCTD13, STX17, XKR7, MRLN, FOXK2, ABCB9, EPB41L3, TRAPPC6B, SPATA2L, SPATC1L, STRIP2, CTSD, CLPTM1, GOT1, EPS8L1, CLEC16A, MMP15, RITA1, MMD, PNPLA8, SLX9, RRP12, RIMBP2, SNAP29, CHGA, GAD2, NTRK3, PTGIS, CYB561, C2CD2L, NMT2, AKAP6, FNDC3A, ST13, CRY2, CPEB1, PITRM1, GEMIN4, SLC25A45, C2CD4C, TMSB4Y, HINFP, GRIN1, SCAF1, PPP1R37, PARP2, DLG4, UBASH3B, CYP3A5, ZNF235, VSTM2A, TUBB4B, CNNM1, PPP1R16B, TSPYL5, CCDC184, CPEB3, CATSPERG, SHC2, RNF121, TSPAN9, ATXN7L3, SPTBN4, CDH22, POLE, TMPRSS6, ABCF2, INHBE, EIF4ENIF1, PALM, MAP6, WNK2, CACNB3, ZW10, ACP2, PDZD4, ASS1, RRAGA, PPM1H, C11orf68, SPRYD3, C19orf12, ESRRB, SLC7A6, API5, COASY, BTBD10, CELF6, KLHL35, CFAP20, PEAK1, INA, TESC, GPR68, TAMALIN, MTCL1, L3MBTL2, B3GAT1, P3H3, ZNF689, RPP25, MARS1, UNC5D, TIGD7, RORA, MBNL2, ZSWIM9, ASB8, CPT1C, DNAJC25, ARL14EP, GPR12, TOP6BL, PGBD4, STN1, REX1BD, SLC9A7, TMEM63C, TMSB15A, LRRC20, TECTA, MCAT, PANX1, DHRS2, SLC25A22, SNCG, TRPC6, SYT15, FBXW8, EN2, CAPRIN2, ADARB1, RERG, AKR1E2, TDRD12, DOC2A, DNAJB6, AJM1, EFNB3, DEF8, SEH1L, RAPGEF1, EIF1AD, PABPC1L2A, C17orf100, GARS1, ST8SIA1, GLS2, ZNF180, NOVA2, PDXDC1, G6PC3, SNAPC2, ESCO1, DAPK1, RPH3A, BOLA2, OSGIN2, PLAA, METTL15, SCRT1, GNB5, NSF, AP3D1, NEFL, ZNF30, PVR, NCAM2, AKAP1, GCHFR, EIF5, RNF112, HACD3, UNKL, DNM1, VWCE, SPMIP5, CA10, KCNJ12, NACC1, CEP41, GAL, CCNE1, SELENOV, GVQW3, PARP11, UBQLN1, DCLK1, USP25, CHAC1, IRF2BPL, CDADC1, CCT8, LMO1, TXNDC16, SHANK3, ZNF468, PYGB, OTUD5, SPIN3, TANGO2, UBE2Z, LIG4, SLC25A16, CHP1, RHBDL3, RHOT1, ZC3H7A, ITGA3, CARNMT1, TULP2, CTIF, TTC39C, NOP9, KRTAP5-1, TMEM8B, SPIN1, SLC1A6, ARIH1, ATP23, SLC9A6, PRR19, RMI2, EPS8L2, RAD23A, GPR85, ZCCHC12, ZFTA, RPAP1, AP5S1, RAB14, DMWD, KCNV2, TFAM, ABITRAM, RUNX1T1, SHFL, PSMD11, PLEKHA2, GIT2, UTP14A, FIBCD1, HRH3, RAB15, NALF2, RNMT, OR1F1, MAB21L1, LASP1, LRRC37A2, SYNGR1, CES3, PHF24, UBE2R2, NLGN4X, SLC2A6, GALNT16, CRTC1, B4GALT6, DOLK, STX1B, IPO4, ZNF830, LONP1, ACTR5, SHISA9, CACNG3, DCAF11, MEIOC, VSTM2L, PRDM12, KIAA0513, ZC3HC1, LETM2, ACTR6, GPR83, MAZ, FKBP11, NRXN3, TP53BP1, NR2E3, HYLS1, TIMP2, COL26A1, ZNF839, LYSMD4, PLD6, ARK2N, LRFN1, DACT1, CLIP3, PRMT1, CABIN1, PRPH, ZFY, NUP88, DSN1, ASPHD2, SLC27A4, TMTC1, ZMYM3, AMIGO2, TUNAR, KCTD1, TMEM184B, KCNA1, NR4A1, DLC1, RPS6KA5, SBF1, SLN, MARK4, PLPPR1, RAB9B, PSTK, GSKIP, SFXN2, PLPPR2, NDUFA9, DOK4, ERICH1, KLF16, ZNHIT2, SGCZ, PDYN, LOC102724594, CHIC1, ZG16B, CDK16, SAMD14, CALM3, ZNF134, TRAF3
Column: elife-70779-fig8-data2.xlsx-Raw_enrichment_results-Unnamed_32
Caption: of the adjusted p-value of each term. See also Figure 8—source data 1 and **Figure 8—source data 2**  Enrichment results of the genes in the consensus module (colored ‘turquoise’)

Genes (412): DAB2IP, SPATS2, TESMIN, MICU1, PPP1R9B, ST8SIA5, ARF3, TRIP11, TUBGCP2, SLC35F2, IPO4, NACC1, AMER1, NMT1, SLC16A2, TMEM245, CCDC188, BRSK1, PGAP3, TSHZ3, HDAC5, AKAP8, PLPP7, LRRC10B, CLCN7, MLLT3, DACT3, GOLGA2, CFAP119, TSPAN7, TMEM106C, CA12, LRRN3, DOC2A, KATNB1, NOL4, ARIH1, USP12, CSNK1G2, TMX3, CSNK2A2, RAB22A, YBX2, C11orf71, RNF139, CAMK2G, FOXP2, PCNT, EIF1AD, ITPKA, MAPK8IP2, PRDM4, LYLDT1, MTDH, SNN, ZSWIM4, CDK5R1, TRAF3, HSD11B1L, NSMF, AMN, DCAF4, GID8, WDR5, FBXO33, MRTFB, MMP17, CHUK, HYOU1, MGAT3, CHD3, USP11, CALCOCO1, IRS2, RPAIN, JHY, L1CAM, KRT86, GATD1, PTPN20, PDGFRL, MEIS2, DET1, PGAM5, SCYL1, PFKP, C14orf132, GLE1, NEFH, GALNT8, FGF13, NTHL1, CHST15, MLLT1, AP4M1, CCDC88C, TMEM145, CD274, GPR137C, DAAM1, ARHGAP36, SMPD3, DENND5B, IFITM10, TRIM66, RAP2A, STXBP6, WAC, ZNF154, COPB1, NOP56, MEST, GGN, RRP1B, CALB1, TPM1, TP53RK, LSM14B, PDE2A, LANCL2, BICD1, MOAP1, SPINDOC, CARMIL3, NR4A1, SETX, USP5, CCDC86, SRP54, KLHDC10, GSPT1, ELAVL3, NUDT10, DGKE, ARL14EP, TOP6BL, TUSC3, SBF1, FAM171A2, GNPTAB, CKMT1B, NMRK1, FANCA, IFIT1, KPNA3, TMEM59L, ZNF41, CHODL, ACBD4, PDCD11, CEP126, XYLT2, USP25, CAPN1, MAP2K1, PPM1H, NGB, SLC7A4, PRAG1, PLXDC1, GNE, C8orf48, UBE2W, RHOV, LRP3, LDAF1, SRSF6, SUGP2, TBC1D25, TTLL12, AP2A2, DNAJB7, RNF208, CALML3, PPP1R37, FXYD7, PNMA2, HUNK, B3GAT1, FBXO21, PANK2, POP1, BMERB1, MADD, LINGO3, PDZD4, SGSM1, SHC2, DGAT2, ARPP19, PRDM12, ACTR5, CCDC184, CLPTM1, NKRF, RTF1, SHROOM2, PPP5C, ATP2A2, KCNJ4, PTPA, TBCD, RNASEH2B, TGM1, C2CD5, PTGES3, PHLDA2, TRIM37, ABTB3, KIF11, CCDC6, TESC, ADNP, DLGAP2, KCNC3, HSD17B12, MTMR9, FBXW5, SLC8A2, PTPRS, FOSB, PCBP3, IDH3A, SLC39A9, UBAP2, PIWIL4, TPX2, SMKR1, TMEM191C, MADCAM1, NOS2, COX11, AS3MT, PRKACA, PHYHIPL, FBXO31, SOHLH2, LTBP4, DDX21, RAI1, TIRAP, GSG1L, CDK20, KCNA4, NUP93, ZNF529, MBD1, ZNF233, ADAM9, TMEM63C, KIF5A, CRK, PARP11, ERC1, SLC25A15, VAPA, FARSA, AP2A1, ELAVL1, TBC1D30, HAPSTR1, ORAI2, PLEKHA2, MAPK8IP1, CRTC1, PGAP4, ADAM11, FKBP11, EPS8L2, KCNN4, CIPC, SLC47A1, PRMT1, VPS39, JPH4, RNMT, IGFL4, DNAJA1, FIBCD1, TLCD3B, CDON, RAD51D, PPP1R3F, PITPNM2, CFAP20, HINFP, HCN4, ZCCHC18, INVS, PLD6, SAMM50, C17orf75, ZNF14, PISD, SHH, CABYR, MAZ, ADAMTS5, SENP8, PPP1R16B, CHPF2, PTPRM, RBFOX3, SPDYE3, QTGAL, KIFC2, ACE, RIMBP2, OR2C1, CCNE1, MAGEE2, PIP4K2C, HROB, KCNS2, KLHL33, DYRK1B, ABCG4, DDN, GNG10, ELFN2, CST6, BLOC1S3, SLC35D4, KRTAP5-1, PRRT2, PTPRN2, HSPA12A, IQSEC3, DNMT3B, CDIN1, GPRASP1, FTSJ1, DNAJC24, SLC12A6, HIPK4, PLEKHA5, CAPN5, FLYWCH1, ECSIT, ZMYM3, CIBAR1, RPRML, NNAT, CSNK2A1, KRTAP5-9, CDH2, DNAJC28, TMEM143, EXOSC1, ASMTL, VRK1, FAM171A1, SYT12, MDGA2, ARL17A, TIMM50, SAMD14, BRF2, CRHR2, BAG5, HSD11B2, AKR1E2, CHMP1B, CAPRIN2, PLBD2, ADAMTSL2, CERS3, ASPHD2, DTX1, RANGAP1, SHC3, RMI1, DPCD, CMAS, DNAJB5, DLG4, ZNF628, ZNF317, ZNF263, FDX2, MLX, SESN3, DLG3, MISP, KCNA5, CHP1, AP3B2, CCND2, NAP1L2, ZNF845, FLRT2, CDC6, ZNF169, ANKRD26, CYP46A1, SLK, TOMM40, PRSS8, DBNDD1, TXNDC11, SC5D, IPO5, MAP3K14, GPHN, FRMD3, TOP1, SCAMP5, RAP1GAP2, NXPH3, DHDH, PITRM1, NDRG4
Column: elife-70779-fig8-data2.xlsx-Raw_enrichment_results-Unnamed_33
Caption: of the adjusted p-value of each term. See also Figure 8—source data 1 and **Figure 8—source data 2**  Enrichment results of the genes in the consensus module (colored ‘turquoise’)

Genes (416): LHX6, CNNM2, CD82, CARM1, MAP1LC3A, AQP11, VCP, ENO2, AMN, MARK2, GPI, NIPAL2, KCNAB3, TAF4B, ASIC2, DLEU7, ERCC6L2, PNPLA7, KCNG1, DCAF11, CST6, CACNA1G, CBX6, TRIM72, YBX2, UBASH3B, CNTN5, ANAPC7, NOS1, RNF26, HCCS, PDXK, FBXO21, CBX5, FOCAD, ERC1, AGTPBP1, CALML3, ADAM32, RNF20, SUGP2, TUBG1, MEGF8, AQP7, MADCAM1, FBXW9, USB1, CHRM4, GMPR2, GSKIP, SAFB, ZNF382, HERC1, MAN1B1, CBX4, HNRNPL, PPP1R9B, CLCN4, ZNF653, SPOP, MET, MASTL, MN1, IQSEC3, TRUB2, ALKBH5, GARIN5A, LDOC1, PNMA8C, JPH3, DENND5B, SNX32, HS6ST2, RTN4R, DDX10, FTSJ1, DGKE, LBHD2, CCNA1, CD276, IFITM10, TIGD3, RAD23A, SIRAL2, RMC1, SULT1A2, ABCG4, DPYSL2, TMEFF1, VAMP1, TBC1D25, PARD6A, KCTD13, ACBD4, GNAL, GRK2, KRT86, RABGGTA, IL17RA, LURAP1L, HUNK, JKAMP, CKMT1A, PRKCG, ASB6, SGCZ, TOMM40, CARMIL3, SQLE, SAMM50, CAMSAP3, PKP2, SYNGR4, PRIM1, SLC9A7, ANO1, XYLT2, NGB, GHRHR, AMN1, MAGEE1, KBTBD4, BBS4, CDIPT, COPG2, PPP1R13B, LPL, GRIN2A, PIP4K2C, GART, BIRC2, KBTBD11, MRTFB, NUMBL, DNAJA4, SS18L1, PITRM1, USP2, ZNF519, SORCS3, RNF121, SPIRE2, CORO1C, MAP3K14, CWF19L1, DDX54, UPK1A, POMT1, ARHGEF17, RASL10B, CLPTM1, YWHAZ, KIF20B, ANKRD27, FRRS1L, PALM, KPTN, MEIOC, AKAP10, FANCM, PDZD8, GINS3, ZC3H7B, FOXH1, VWA8, PACS1, RILP, KRT17, LMBR1, VPS18, HK1, HPS4, ZDHHC22, SULF2, ZPR1, ALG11, SLC5A2, POLR1E, PRPF19, CPA4, ZDHHC15, CALCA, BMP4, ZNF559-ZNF177, CA12, PKD1, CUL2, TMEM74B, RAI1, OAT, UBQLN1, NRIP3, COL6A1, MTRFR, MESP1, WNT3, COL5A1, B4GALT6, PPP5C, ANKRD16, HAS3, SPTAN1, DCC, TTI1, ZSCAN5B, P2RX5, CKS2, LONP1, EEF2K, L1CAM, UBE2L3, CSNK2A2, MSL1, ACOT4, HROB, CLUL1, TIAM1, AKAP1, MUC6, TMEM63C, KLHL26, ZMYM3, FAM163B, FAM117A, MAGED1, VAPB, KICS2, NETO1, MAPK8IP3, TM9SF4, GEMIN7, WNT10B, HDHD2, NEIL2, TRIP11, PLEKHD1, SARM1, ZNF814, SPTBN4, RPUSD4, SPRING1, SPRED1, CCNDBP1, GJD2, IER2, COL2A1, LGMN, UBE2H, BICD1, LAPTM4B, SELENOV, PRKACA, MMS19, DDX3Y, CACNB1, GPRASP2, JSRP1, PALM3, KRAS, PLPP7, PPP1R16B, ALDH1A2, PGK1, ARMC6, AR, WNT5B, CSDC2, APP, MIS18A, AP3M1, PRDM4, ZNF285, KANSL2, KREMEN2, RNF113A, ZNF713, IL11, UBAP1, L3MBTL1, PAK3, TMEM132E, WIF1, ZNF174, KISS1R, TMPRSS9, SYT15B, CRHR1, RAB12, CCND2, IPO5, TM2D3, TMEM229B, PHLDA2, MICU3, KLHL9, ADAM9, NOMO1, CHRNA4, UBR7, DOCK4, KPNB1, ITPKA, CCDC6, ASH2L, DOC2B, PTPRT, SLC25A23, TMEM266, AKAP8, KRT81, SCN4A, YWHAH, TSC1, COCH, KIRREL3, RHEBL1, SPPL2C, MAPK8IP2, MAPK3, ZC3H7A, SYN1, KCNA1, THOC5, RNF24, KLHDC2, EXOC3L2, FTCD, TRAPPC14, ARHGEF7, ZNF365, SPATA7, CDK5R1, GOT2, WDR13, MMP17, PITPNM3, WNT11, CALY, MAPRE2, CYP26A1, TMEM191C, EXOSC2, NKPD1, ATP6AP1, STN1, TSHZ3, TOP1, LTK, RTN2, SYT7, CEND1, QTGAL, ARL14EP, HOMER2, ULK1, SPIN1, NDRG4, MFHAS1, CBX8, OSTF1, LIN7B, BCL11B, NEURL4, STK24, VSTM2B, EPS15L1, PTPRA, PLCXD1, DPAGT1, ST8SIA1, NRXN3, KRT8, MINDY3, CYSRT1, YPEL2, NYAP1, ANKLE2, GATD1, TIGAR, ALKBH4, CPT1C, RASL11A, AFG3L2, STRN4, RANGAP1, ZNF317, PSMC4, HSPA8, RCN1, NCAPG2, EIF5, UGCG, GVQW3, ANKRD54, NT5DC3, CARS1, ABCC1, SMARCD3, SSTR1, TMUB2, AKR1E2, NONO, MCU, PDP1, PARN, MEIS2, NECAB1, KCNH3, TMEM70, GNPNAT1, ANKRD13D, FGF8, EML1, NUDT10, PIP4P1, ARL2BP
Column: elife-70779-fig8-data2.xlsx-Raw_enrichment_results-Unnamed_34
Caption: of the adjusted p-value of each term. See also Figure 8—source data 1 and **Figure 8—source data 2**  Enrichment results of the genes in the consensus module (colored ‘turquoise’)

Genes (412): PFKM, C11orf87, MARK4, RBP5, PNMA8A, EGR2, CACNG4, TOM1L2, EGLN2, RTN1, BCAS4, ADRA1D, ANKRD27, PEAK1, RAB26, LBHD2, SGSH, CEP41, PIF1, ZSCAN5A, CRABP1, SF3B2, SLITRK4, PPP1R16A, ZNF267, HPRT1, EPN3, YPEL1, ESYT2, XYLT2, CCDC177, ANKRD16, SLC35A2, GSPT1, KRT18, PDCD2L, PDE2A, BMERB1, RTL5, FAM117A, PRKACA, AKAP1, CAPN5, GPRASP3, NUAK1, ADAM11, KRT8, PLPPR1, ULK1, CDH8, GDI1, SDR9C7, ZNF229, LRRC4B, PPME1, TMEM132E, ZSCAN18, IPO7, NDRG4, ATRX, TUSC3, RPA1, TSPAN18, CLPTM1, TMEM255A, NOL4, AKR1E2, NPM3, JHY, KPNB1, HINFP, RRM1, BMP4, CLMP, MEIS2, BICD1, KCNA5, AKAP8, ADCYAP1, NOMO3, ZDHHC21, CACNB3, HAP1, CHMP1B, RAB18, ZSCAN29, JPH1, ARG2, PRR36, LRFN1, FIBCD1, ZSWIM9, WASHC5, ATF5, ZNF367, BTBD1, ASMTL, GRIN3A, GVQW3, HCN2, IFT38, SBNO1, MAGED4B, MAPK1, ARHGEF25, NDUFA9, RABGGTA, ADAMTS5, NHSL2, CSNK1G1, MIEF2, KCTD14, DAGLA, LRRC57, PIANP, CACUL1, ZNF426, INO80C, NYNRIN, RTL6, ZNF706, WIZ, DBH, PPP1R37, BEAN1, SLC25A22, ZC3HC1, SORCS1, THY1, TEX29, TDRD12, METTL1, TM9SF2, CKS2, POLR2E, CEP76, SLC2A13, PRDM10, MISP, PJA1, VRK1, PNMA1, PPP1CA, RACGAP1, WDR13, EEF1A2, GFOD2, TFE3, PNMA8B, MAPT, NUDT11, MPHOSPH8, ZNF597, ADGRL1, DIAPH2, TMEM121B, TUBGCP4, SEC23A, LGMN, CYTH2, TDRD9, SPTLC1, NEUROD6, MORN4, ULK3, POLR3E, TOLLIP, GNAS, PUS1, KLC2, GRIP1, ZNF48, AMBRA1, MIS18A, KCNJ12, ZNF441, WSCD2, TNK1, CLTC, NEURL4, ENOX1, AHSA1, DOC2A, KCNS2, INSYN1, DAPK1, TRAPPC2, SREBF2, ANKRD29, LIG3, HEXIM1, CSTF3, FBXL14, AP1B1, CRB3, TCF25, USP2, CEP126, EID2B, MBD2, CTSD, MMP24, DDN, CIAPIN1, DIRAS1, SNPH, HCN4, UBE2S, NGB, UBE3B, MAPK8, GRIN1, ZNF559-ZNF177, LNX2, RBP4, SLC5A3, AQP3, ATP9A, MRTFB, RALBP1, UNC79, DNMT3B, PDXDC1, CNFN, PROSER3, SLC25A15, C11orf68, MPPED2, SLC25A45, CNTN1, OLFM1, TBKBP1, XPOT, CRTC1, SLC35E1, LRRC37A, SEL1L, ARHGDIG, CBX4, FAHD1, RTN4RL2, CD6, RORA, FBH1, LOC122526780, CYP2A6, TUBA1B, KLHL9, ATP6V1B2, TM7SF3, POMT1, LINGO3, DNASE1L1, STMN4, NOS1, DNAJC9, UTP14C, TUBB4B, KLHDC4, ZDHHC2, RITA1, ARID3C, PYDC1, CPNE6, CARS1, PCNT, KCNJ4, ZNF829, RAPGEF1, TUBG2, MMD, CYP46A1, HES7, CEND1, TACR2, NUPR2, CRYGN, PKMYT1, CLUL1, TOR1A, EIF5, PLXNA4, ARMC6, DEGS2, GPR85, WDR76, SPRN, TEF, TRPC6, ANKRD13D, CBX7, LTBP4, RPAP1, FAM86B1, GTSE1, WNT8B, ZMAT4, SLC17A7, ZNF219, TSLIG3B, HIF1AN, UTY, UNC13B, TSHZ3, PDGFD, HTR7, TRIM37, PTPRT, RFK, HSD11B1L, RNFT2, SLC25A42, RBFOX2, YIPF2, SLC27A4, RNF121, PDE1B, KCNQ2, URB1, KSR2, NKX1-2, SCARF2, MMP15, PDCD11, RNASEH2B, IPO4, TTC8, ADAMTS13, ZSWIM4, RMI1, SAMD14, ERICH5, AIRE, SLC32A1, INSC, RPH3AL, WNT5B, UBE3C, SPDYE3, MRM1, FKRP, LZTS3, ZNF248, ZER1, CDK16, GEMIN7, ADAM32, TMEM63C, GLCE, DNAAF2, XBP1, LRWD1, STK24, CDKN2A, MSL3, FAM171A2, BAG5, C2CD5, CALML3, PIP4P2, RAPGEFL1, SLC66A2, SLC30A4, EPB41L4B, CHTF8, SLK, SRPRA, CLEC16A, SPPL2C, ESCO1, STAR, MYPOP, TNPO2, CHP1, TFR2, SUSD1, CACNG8, TMUB2, SULT1A1, ATL1, SCN4B, CAMKK1, KCTD1, RBM18, ZNF503, FBXO10, CAPZA2, CDKN3, MYOM2, RCOR2, PRSS55, PPTC7, TCP11L1, C1QL3, HTR2C, TOX2, NDUFAF6, NACC1, NIPSNAP1, PIGS, KRT81, INSM2, SRSF6, DYM, TRMT2B, PGAP3, TTC39C, ZMYND19, ERC1, KCTD13, MESP2, HUNK
Column: elife-70779-fig8-data2.xlsx-Raw_enrichment_results-Unnamed_35
Caption: of the adjusted p-value of each term. See also Figure 8—source data 1 and **Figure 8—source data 2**  Enrichment results of the genes in the consensus module (colored ‘turquoise’)

Genes (418): CA4, EIF4G2, ZFYVE27, SREBF2, TMEM121B, UQCC1, TLN2, PARN, ZNF544, SNN, F7, RAPGEF1, SYNJ1, STS, TIMM29, FKBP11, EIF3A, MRPS16, PRPH, KLHL22, HRK, NR2E3, BCL11B, PPP1R13B, KLK10, YWHAB, ZNF628, GRAMD1B, AKAIN1, NF2, MC1R, GID4, GDPGP1, TTC39C, CDKN3, ARL17A, SLC33A2, MPP7, MEIOB, PNMA8B, NOP56, TM9SF2, ARMCX2, SACK1G, XPNPEP1, GDAP1, CFAP20, KCNC3, MEIOC, CNIH2, UBL4A, HSPA8, KREMEN1, ITGA3, FLOT2, PPP1R1A, BEAN1, KISS1R, TRMT61A, KRT18, WNK2, PUS1, PHLDB3, HEXIM1, FSIP1, PIM2, LTK, CACNG2, SLC35A2, PDZD7, CIBAR1, CACNA1G, CHRNA3, ZNF830, SMC2, POP1, DLG4, ZNF540, SOCS7, RC3H2, NRXN3, USP31, FXYD7, ST8SIA3, PTDSS1, AZIN1, PHLDA2, FOXRED1, ZNF410, NPTN, SYNGR1, ZFP28, ATP1A3, TP53I11, TOMM5, OTUD5, NOL6, ZNF180, SUGT1, NYAP1, GDAP1L1, SCN2B, VAPA, LIPG, MED26, BAG4, PIF1, ASB2, DNAJA4, POLR1G, LRRC37A, CACNA1B, CDKN2A, LONP1, KRT8, ARHGAP20, GALNT9, PSPC1, SENP3, PABIR2, FHIP1B, ERCC6, RHEBL1, CFAP410, ZNF25, SLC38A6, CSTF1, EXOC3L2, MRPL10, WARS1, SLC25A22, TUBB4A, TM6SF1, RND1, TDP1, INIP, RNF208, RTL5, ZNF878, RTN4RL1, POLD3, USP11, SHANK1, DCAF12L2, DNM1L, SLC35B4, AP2A2, DDX55, WIPF2, KATNB1, VWCE, EIF1AD, GCNT1, CLSTN3, SPHK2, ABRAXAS2, SLX4, NSMF, NLRC3, ZMAT4, NKPD1, GDI1, SOHLH1, SART3, ZNF138, FAM241B, FAM86B2, MAPK1, RUNDC3A, B4GALNT1, ABCC1, RAB2B, PCCA, ZNF106, ADCYAP1, FBXO3, BMERB1, CMTM4, PACS1, PLPP7, DOLK, OTUB2, STXBP6, RFC5, CALM3, EML1, TRIM35, SETX, ST7, EDN3, NOG, CLP1, AGTPBP1, EPN3, GLRA2, NLE1, ATP2A3, IL17RA, PRKACA, SCYL1, BEX1, CDH2, ADNP, MED21, CASKIN1, PSMD3, SCAF1, CLTRN, CACNG1, MAPRE2, GNS, TRAPPC6B, BRSK2, FBXL19, TAF4B, WNT5B, JOSD1, TRIM69, HACD1, SPRYD3, NCR3LG1, MAST1, SLC25A42, GRIK4, SLC35D4, PABPC1L2B, HOMER3, POLR3B, LRRK2, BRMS1L, MYH10, ACTL6B, MTUS2, CCT8, YWHAZ, RPP25, LDAF1, PALM, MEST, AKAP8, SLC2A6, CDK20, KCNMB4, SMARCD1, EXOC6, TMEM191B, MTMR9, SHISA9, FBH1, GALT, PTPN3, MAGED1, CKAP5, NYNRIN, ALKBH6, GIT2, SPTLC1, EIF3C, TUBGCP4, RBFA, TMEM179, SNAPC2, MAPK3, RASA4B, ZNF426, FMNL1, ABCG4, AQP11, SLC35E1, MCPH1, CD27, ADAM21, COPS2, GFRA2, NLK, BBC3, CALHM1, CMTM1, KLHDC2, URB1, CHAF1B, AFF2, HABP4, SERP2, CYP2E1, TNFRSF13C, KRAS, PTMS, STIM1, ZNF843, BORCS8, PPHLN1, TUSC1, CABP7, GNAZ, NUMBL, APLP2, CKMT1B, WDR88, SLC16A2, KSR2, NECAB3, PGAP6, FOXP2, GALNT8, PRKAG2, CSTF3, LIG3, DNAJC24, HAUS2, NLGN2, SLC16A7, TMED8, REXO1, OTUB1, ARSF, TSPOAP1, NOVA2, NKX6-3, USP20, TBC1D10C, CAPN5, ACTR5, MTFMT, SLC35G1, CCDC184, TDRP, CTU2, PDE2A, NUP50, GRIK5, KCNA1, NRBF2, CUX2, CNTNAP1, GPATCH1, GRIN3A, KBTBD6, ZNF213, RNMT, TBC1D22A, SEL1L, TAC3, TBC1D16, PDGFD, EIF5, CA10, DNAJB6, TBKBP1, GLE1, LENG9, TLCD3B, MPPE1, LRTM2, VPS35, ARHGEF17, SLC23A2, RUSC2, WDHD1, DDRGK1, EEF1A2, SPRED1, CELF2, PIN1, MOAP1, NOP9, ZNF385C, UTP4, CEP126, LRRC37A2, FAM156A, THY1, ALG8, SPRING1, GALC, APOOL, VPS37A, TMPRSS9, VPS53, STOML1, PPP1CA, GOT2, CCDC120, CYTH2, ANKRD16, NIN, TTC39B, KAZALD1, ZNF556, DCAF11, WDR5, ATP7B, KCNIP2, PSMC4, CALML3, THAP11, TDRD12, FRMPD1, DESI1, TUBA1B, TRIB1, SRSF6, RASGRP1, SLC26A11, SORCS3, GRIA4, KLHDC10, STMN3, PPP1R17, MICU3, WIZ, KLHL13, SLC39A6, RDH11, INCENP, FKBP4, PCDH19, KCNMA1
Column: elife-70779-fig8-data2.xlsx-Raw_enrichment_results-Unnamed_36
Caption: of the adjusted p-value of each term. See also Figure 8—source data 1 and **Figure 8—source data 2**  Enrichment results of the genes in the consensus module (colored ‘turquoise’)

Genes (423): AVL9, L3MBTL1, DDX24, SORL1, GPR176, SGSH, WNT3, ADNP2, IPO4, NIPSNAP3B, UFSP1, GGT7, B4GALNT1, EPS15L1, ABCC1, ZNF521, USP47, LRRC36, OTUB2, SERINC3, DLC1, TM7SF3, DGKE, SMARCA4, SNX32, LRP3, SPIN1, SFXN3, NKX6-3, DBP, DCAF10, MMP15, DBF4B, ZNF484, VAMP1, SLC39A6, TMOD1, IGFBP6, CHRDL2, NRSN2, TXNDC11, RIC8A, STS, B4GALT6, EGLN2, ZNF470, EDC4, ZC2HC1A, ATOH7, KCNT1, B4GAT1, RABGAP1, KCNA5, PRAG1, NEIL2, HLF, FDXACB1, PDHX, PRSS3, NAB2, RNFT2, SLC38A1, G6PD, PDP1, KCND1, PPP5C, ZFP37, TBCEL, NPM2, SENP3, ARHGEF17, TUBB8, GRIK5, DPF1, BTRC, CDC50B, MGRN1, EPOP, WIPF2, ZNF575, FXR2, SPRYD3, CDT1, SFRP5, FBH1, STX1B, NPIPA7, PRDM11, FBXL14, RIC8B, ZNF706, SYS1, FOSB, KBTBD7, PDCD7, UPK1A, SMC2, GRIK1, CTXN1, PTPRR, STMN3, SH3GL2, BECN1, PTPRA, RAB6A, CD276, FLOT2, TAFA5, KRT18, BAG5, SETX, UBL4A, COCH, KLK5, ZNF57, ANKRD34C, TBC1D30, FBXW9, CDS2, RCVRN, COL5A1, CALM3, FAM161B, RAB40C, CACNA1C, ALPK3, DNAJC5, COPG2, CELF2, PIN1, STRC, MED21, ANKRD16, ZMYND19, DNAJC28, ALG11, PSMC1, VPREB3, SLC35E1, THRSP, RAB22A, GALNT11, KLC2, IFNAR1, KCNA1, PAK1, TDP1, SMNDC1, FLRT2, MEIOC, ZNF48, ARMH3, TRMT61A, ENDOV, MOB2, KCNJ11, RMC1, PPTC7, KCNH3, POLE, PRICKLE1, NOMO1, RIMS4, OTUD5, TERF2, CST6, MADD, GNG2, ISLR2, TCF20, YBX2, MOCOS, ELK1, SLC2A3, TIMM8A, PDK2, PTPRT, TSLIG3B, LSM8, NYNRIN, PCDH8, MARK4, CARS1, GPR107, ALDH1B1, CITED1, VCPKMT, LRRC37A2, UBL3, PLPPR3, CYRIB, NEXMIF, THY1, LBHD1, RCN1, CYP46A1, SUGP2, TNFSF9, BLOC1S3, LMTK3, KCNG1, GRIPAP1, NAP1L3, ATP6V1C1, GRIK4, HAP1, SUMO3, ZNF33A, LETMD1, UNC79, ERICH1, MLST8, CYSRT1, MET, ZNF263, CEP170B, ZDHHC5, ZDHHC2, SKIDA1, TOMM40, RNF215, SIM2, DDHD2, ACTN1, MGAT3, SLC25A14, CCKBR, CPAP, TUBA1B, NAPG, SPAG4, BOLA2, PNPO, SGSM2, TSPYL2, POLR2E, LRRC57, ARF3, CFAP119, ZNF574, ADAMTS8, GRK5, WIZ, FAM156A, MAP3K10, POMT1, LRRC14, CPA4, DAPK1, MPZL3, TESK1, ESCO1, NIPAL2, RRM1, VPS39, HAPLN4, SCAMP5, ALG12, DGCR2, RTL8C, TSPYL5, ZNF845, RFC5, GEMIN4, BEX1, NEURL1, TFR2, PITPNM1, CLMP, UPF2, PSMD12, SVOP, MLLT1, TSC1, TUBB3, PCCA, ITFG2, MEIS3, TOM1L1, MIEF2, SHROOM2, AP1S2, WSB2, ATP6V0A1, BMAL2, ADAM12, BEAN1, PPP3CB, PI4KA, GPATCH1, ASPG, TOX4, SEL1L, YARS2, EIF2AK4, AFG3L2, NPTXR, MYO5B, SLC30A4, KCTD1, PTPA, ANK1, RPRML, BEGAIN, MSANTD4, FLRT1, GNAZ, UBE2G1, NEDD4L, ESYT1, SPTAN1, ORC6, GNG7, NALCN, MTMR7, RUSF1, PTPRN2, SIAH3, AKAP8, CYP26A1, CACNA1G, TNFRSF13C, MED6, POLR3A, GARIN5A, ZNF780B, KLF16, NEFH, FKBP11, PRPH, TUBA8, BIRC2, FARSA, GIT1, CYP2C8, FBXO34, MRPL10, SLC27A2, RASL10B, KANSL2, ZNF273, OGDHL, P3H3, PATE2, NTHL1, PLAA, TLK2, FBXW8, AP1M1, HEXIM2, ARL17A, NLRP2, CORO7, CCDC106, TMEM121B, CSNK2A2, TCEAL1, PRMT1, CLTRN, COL13A1, KCTD17, MRTFB, BRAP, ZCCHC12, CRYM, PRUNE2, LSM14B, FBXO33, CNOT4, DCUN1D2, MAP3K14, GALNT9, UPK3BL1, HERC1, BABAM1, SSTR1, CD99L2, USP35, CCDC92, BORCS8, SORCS1, RNF112, FBXO3, ECPAS, PPM1E, SAMD15, PPM1H, ZNF774, EPB41L3, MUC6, AGAP2, WDR25, CAMSAP3, LRRC10B, TIRAP, CHRNA3, MEI1, AP2A2, WAC, FAM120A, NOVA1, SYNJ1, SHFL, DACT3, CCNDBP1, CCDC157, SIN3B, CMTM4, EARS2, CLIP3, PABPC1L2A, ADISSP, GUCY1A2, PHF24, PKP2, SORD, CACNA1F, ADAMTSL2, RAD51D, PTK2B, CELF6, APPBP2, ELAVL2
Column: elife-70779-fig8-data2.xlsx-Raw_enrichment_results-Unnamed_37
Caption: of the adjusted p-value of each term. See also Figure 8—source data 1 and **Figure 8—source data 2**  Enrichment results of the genes in the consensus module (colored ‘turquoise’)

Genes (412): WNT3, STRN4, DBP, FBXO22, CAPRIN1, AMIGO2, NLE1, ATP6V0D1, B4GALT6, STMN2, RASGRF1, CDK20, MARCHF9, DACT3, RAB9B, UBFD1, ARMC6, LETM2, POLR2J2, RIT2, XPNPEP1, CA7, SULT1A4, SHROOM2, P4HA3, STIP1, KCNS2, AHSA1, GGNBP2, MCOLN1, AKAP1, SREBF2, CAPZA2, IFFO1, TMPRSS6, SPINT2, RNF41, CDC25B, AHNAK2, ACHE, CPNE7, SPC24, NIPSNAP3B, CORO6, PGAM5, ASMTL, VPS37A, TAOK3, CYP1A1, MIEF1, SPNS2, MED21, GLYR1, MTRF1, PGP, NCAPG2, C19orf12, PRPH, IGFBPL1, EIF2AK4, CELF1, MED16, PKD1, FHOD3, CHGB, SS18L1, ZNF248, GMPR2, ASAP1, MAGEE1, CNIH2, GAL, FBH1, ATP9A, NBR1, ITFG1, ST8SIA2, KPNB1, QPCTL, EML1, SMIM17, REXO1, VAPB, THOC5, RAD23B, TMEM191B, PPRC1, VPS35, ZNF77, GAL3ST3, TRIB3, SMARCA2, KBTBD3, ABCC8, HSPH1, ZNF780A, FITM2, PCBP3, MCM4, KLK7, MTPN, LRFN5, PARG, SP6, TFE3, POLR3E, B9D2, CKMT1A, PRPS2, PPP1R3F, GAS6, ABHD8, UTP14C, ZNF382, GBA2, CALCA, GABPB1, COMMD3, GLOD4, ACTR3B, PDGFD, CRHR1, DNAJA1, WIF1, NEURL4, MAP3K9, CDC6, ZMYND11, CUX2, ZC3H7A, ARHGAP28, SLC29A2, MTDH, SLC35E4, FOXJ2, PRR15L, PROSER3, CACNB3, TTC9B, DMWD, TLK2, ASB6, TESC, HYLS1, FAM168A, ARCN1, SAMD14, SLC25A32, HBE1, SEPTIN3, EPN1, FRAT1, PABPC1L2B, CBX6, PACSIN2, FLRT2, CALCOCO1, NXPH4, SMIM10L2A, PKP2, TSC1, MUC6, DLGAP2, PIF1, STN1, FAIM2, CYB561, INSYN1, GSK3A, ZNF33B, STIM1, UPF2, TIAM1, SLC25A16, SLC35E1, ZNF106, PUS7L, GOT2, NARS2, TVP23B, DTX1, ADAM11, COASY, MAST1, ANKRD7, INPP5F, SLC35C1, NRIP2, EXOC3L2, EBF3, GRAMD1B, DBNDD1, CACNG8, SHC3, TTC39C, APBB1, FGF17, TUBB4B, STRBP, KCNA5, NPIPA7, HTR2A, DRG1, UBASH3B, CAMK2G, GALNT16, ITIH2, PHF20, STK26, LRRC4B, GLA, BAG5, GNB3, DNAJA3, SNAP29, PSPN, SIRT3, OTUB2, ARF3, NOG, MINAR1, CA10, SYT7, TSPYL2, KCNH3, SLC47A1, C8orf48, LRRC20, OPCML, CALR, MNT, API5, STXBP6, RNF6, SORL1, NOMO3, DPCD, PIP4K2B, GOLGA7B, VWA8, VPS13A, PPP4R4, IGFBP6, FBXO3, SC5D, DDX21, TOX2, CCDC120, SHBG, POLE, DPY19L2, PNMA3, NTRK3, SLC35G1, MTHFD1, DHDH, ANK1, GRIK4, GRIPAP1, ACY3, KBTBD2, TTC7B, IKBKG, TCEA2, TOLLIP, SLC30A4, OLFM1, RRAGA, SUDS3, VAMP1, BCR, BMP4, DIAPH2, OLFM4, KCNN4, ZNF169, PANX2, EXOSC6, DISP2, DUSP5, ATF5, NCBP1, ACLY, GNA11, TOMM34, GNG10, CFAP20, BSPRY, SLC2A11, SNAPC2, CSRNP2, ALG8, SLC5A3, TMEM179, PLXNA4, LRTM2, NPIPA9, BTRC, CHMP1B, BSCL2, SLC2A6, SEH1L, YWHAB, ZNF526, MAP2K4, SFTPA2, ZNF689, ACTL6B, AP1S2, HAUS2, WNK2, GSS, PEX26, ELMOD1, FGF14, CLPTM1, TUSC1, MFHAS1, AQP11, FTSJ1, KIF21A, SEPTIN6, HACD3, PARN, ZFP91, BABAM1, CEP41, MAP2K1, CAMSAP1, CDC123, AZIN1, DNAJC28, CMTM4, ZER1, FAM163B, DCC, NCS1, CDKL1, OPA3, CHIC1, EFNB3, CACNA1B, C11orf68, FAM86B2, TPBGL, SLC35F4, TEX30, ERV3-1, BAIAP2, ZSCAN29, RAPGEF1, CTXN2, DHRS13, WNT10B, FBXL19, TRHDE, SLC26A11, G6PD, ZW10, FBXL16, CALM1, FKBP4, DUSP8, PPP1R12C, FDX2, GRP, ZNF668, UBOX5, ZNF512B, DLK1, SMG8, RBBP7, PDGFRL, ELAVL1, ASXL3, ZNF181, RPRML, PDXDC1, TRO, ARIH1, HLF, SEPTIN5, RASGRP1, SPRYD3, CHRNA2, TAF4B, FMNL1, ALDH1B1, WFDC2, ARSG, KLHL42, POLR1G, PPP1R13B, UBE3B, ESRP2, DYRK1A, WIZ, FBXO33, UBE2R2, THOP1, C2CD4C, SHFL, NDUFAF6, STRN3, SLC8A2, COQ6, PPP1R3E, DNAJB5, TUNAR, ZNF174, ABTB3, GPI
Column: elife-70779-fig8-data2.xlsx-Raw_enrichment_results-Unnamed_38
Caption: of the adjusted p-value of each term. See also Figure 8—source data 1 and **Figure 8—source data 2**  Enrichment results of the genes in the consensus module (colored ‘turquoise’)

Genes (410): WSCD2, UGCG, GNB1L, PTPRM, PRSS8, HEY1, ZNF526, EFNB2, MTFMT, EFNB3, ZNF618, TMEM62, RAB6A, ZNF521, PLA2G15, ZNF385C, SLC16A2, MPP2, IFITM10, NOL4, RABGGTA, SETBP1, R3HDM4, EVL, FOSB, NUDT15, KLF16, NANS, NPHS1, CA7, AP5S1, MMP24, NOG, MAGEH1, VWA8, MYPOP, GTPBP3, INPP5J, KIFBP, CYP27B1, ADAMTSL2, KCND2, RIMS4, KICS2, SYS1, VLDLR, HUNK, STRN4, PSMD13, NSMF, CAMSAP3, RAB26, WASHC2A, DIP2C, MLLT3, IFFO1, RAP1GAP2, CNTNAP3, KCNK4, LAPTM4B, MTMR4, MPP1, NELL2, ESYT2, ORC6, SF3B2, BRSK2, MBOAT7, VKORC1L1, TUSC3, PRPF19, CNNM1, ABHD8, LIN7A, MPPE1, RPRML, LOC102724594, AAGAB, SLC37A1, IL17RA, TCERG1L, IGFBP6, KCNMB4, ZPR1, FASTKD5, TBC1D25, ZNF667, PTMS, PVR, BRAP, TRMT6, SPOCK2, SSTR2, KPNB1, PTHLH, TBC1D13, CDKN3, SRPRA, BEAN1, DDX54, USP22, ZNF25, REPS2, MYG1, TMEM8B, TLL2, PVALEF, SUDS3, KNSTRN, NOVA1, FSIP1, SLC25A41, RAD23A, RNF152, NPIPB12, LRFN5, KCNC3, GSKIP, AARS1, JHY, NAT2, ZNF567, DDN, TMEM38A, TPTE2, DAGLA, LASP1, DPCD, CHRM2, TACC2, DDX21, DMWD, CBX5, ADAMTS10, TUBGCP4, SMNDC1, TOR1A, ARMCX2, CEP170B, LIN52, ZFP64, RTN2, RHNO1, HCN4, PRKCB, ZCCHC18, TCEA2, FHIP1B, AP3M2, SCML2, JAG2, ASPG, RRN3, KLHL42, HSD17B12, FZR1, GLYR1, ASXL3, FXYD7, NPAS4, HSP90AA1, MAP3K14, AASDHPPT, NOLC1, CLTC, TENM4, PPP1R3F, AP4S1, CKAP2, BORCS8, ERICH6B, GEMIN7, AP1S1, YWHAZ, ARHGAP44, FKBP11, NFE2L1, CABIN1, FAM120A, MAP2K1, KLHL35, SC5D, MESP1, TTC9C, SLC7A4, TUBA8, XYLT2, CAPRIN1, POU6F1, ZC3H7B, FANCA, SEC61A2, SLC22A17, GLS2, RPS6KA6, SLC2A11, RAB27B, RIMS2, MLX, RHOXF1, CAMK1D, PIGT, TP53AIP1, RBM20, ICAM5, MCAT, CDH2, FANCM, PGM2L1, DGKE, TBC1D8B, IKBKG, CARMIL2, SCARB1, UBASH3B, WNT10B, FBXO21, ZBTB25, SETX, SPATS2, MINK1, NHS, EXOC4, KCNAB3, SLX4, RRM1, TMEM35A, EFR3A, CCDC25, LHB, CD27, WDR76, CARM1, MSANTD4, GPR12, IGFBPL1, DLC1, RASL10B, BABAM1, PNMA6A, TLNRD1, CELF2, N4BP1, LSM14B, KIF21A, CHGA, BRD3OS, KLHL33, UFSP1, NCR3LG1, TFE3, TLE6, ABHD12B, SCN3B, DLGAP4, B3GLCT, TMED3, IQSEC2, ACE, METTL22, RAC3, TDRD9, ENO2, MRM1, GIT1, TBKBP1, ZNF554, ZSWIM9, SSTR3, RNMT, GART, TMEM266, PRPF40B, SLK, MAGIX, SOHLH1, TEX30, FAM185A, MEST, FUT1, RNPS1, ELAVL1, MTMR9, ZNF835, SLC35E1, DGCR6, RRP12, HMCN2, SRRM4, DPP6, USP35, SPIN1, ATP6V1C1, DACT1, SLC39A9, CACNA1C, TUNAR, ZNF503, FKRP, ADAM9, PDHX, KCNK15, KLK7, ACBD4, TOLLIP, PLAA, KCNC1, ABCD2, TMEM250, SORL1, BMS1, LMAN1L, BUB1B, CYB561, HRH3, SLC6A4, UNC13B, C1QTNF4, TLE4, TMEM106C, PCDH20, BBS9, DMTN, CDR2, GALC, PRR15L, B4GAT1, CSNK2A1, NIPSNAP1, RRAD, PAFAH1B3, KBTBD11, GINS3, ISLR2, ST7, SHISA9, KLK10, SLC9A6, RAB3D, PPP4R4, MAGED4B, PGAM5, TUBB8, DENND1A, ABITRAM, HS6ST2, HPX, RGS6, CBX7, MAPK8IP1, TRAPPC2, ITFG2, PRSS36, SPTBN4, RPS6KA5, PTDSS1, PPP5C, UBAP2, MAP3K10, DOC2B, SLC35F2, TOM1L1, SACK1G, TNFRSF13C, DUT, NLGN2, ALKBH1, NPIPA9, TSGA10IP, RTL6, SLC2A6, DMXL2, DENND6B, STX1B, GNG13, TSHZ3, TESMIN, R3HDM2, MRM3, PDCD2L, RTL1, ACOT8, ERCC6L2, DDX6, SHC2, TMEM145, LYSMD4, CKS2, FGF8, SYT5, LRRC57, SNTG1, GABARAPL1, GIT2, DDA1, ARSL, GAL, CDHR1, KRT23, CATSPERG, VPS26B, PTF1A, EIF4ENIF1, AQP7, CFAP119, SIM2, MTMR7, SMARCD1, PABPC1L2A, CELF4
Column: elife-70779-fig8-data2.xlsx-Raw_enrichment_results-Unnamed_39
Caption: of the adjusted p-value of each term. See also Figure 8—source data 1 and **Figure 8—source data 2**  Enrichment results of the genes in the consensus module (colored ‘turquoise’)

Paper: PMC9005191 (part 4 of 167)
